Paper: PMC7615788
Source: Rummagene, which extracts columns of genes from supplementary tables. Genes are given as human symbols even where the study used another organism, and not in the table's order.

Column: EMS194774-supplement-Data_S1.xlsx-Sheet1-external_gene_name
Genes (552): SUSD1, ASTN2, MAGI1, FMNL3, B4GAT1, S100A10, SEC11C, CPLX1, CELF6, TMEM179, SNRPB2, GRIK3, SERPINE2, LEF1, IPO8, ANXA5, SSTR1, CAPNS1, RUNX1, ZNFX1, COPS7A, MGAT4C, LZTS3, TRMT13, BBS10, NSMCE1, PMFBP1, SLC35F6, COXFA4, LRCH3, HEBP2, LMNB1, RYR1, FHIT, CDH8, POFUT1, DYNC1I2, COX6C, ADIPOR1, SYT2, NSFL1C, NME1, EMC10, ANKEF1, CHD3, FOXA2, MARCKS, CPEB4, ATAD2B, AJAP1, MAPK4, PLAAT3, ZIC3, DNMT3B, SLC9A9, RPS19BP1, OSBPL2, ATP9A, GOT1, STX16, MYH15, STAC, MARCHF3, CEP290, ADGRL2, DUSP6, LDHB, TBC1D20, TRPV2, PRPF6, COQ7, AFAP1, DDRGK1, NDUFAF5, ATP2B2, YPEL1, GRM3, EPC2, PPTC7, SHOX2, RBFOX1, IL12RB2, SLC22A23, SHISA4, PLEKHD1, PLBD2, KLHL1, STAU1, PTN, FABP3, CSRP1, ATP6V0A1, HADHB, PCP4, ODAPH, SLITRK4, SLC23A2, FILIP1, POLR2A, LRRC4C, CDK12, LATS1, CDK5R2, RBFOX2, CAMK4, SLC39A14, SLC25A4, RAB15, LIMCH1, CAP2, MBD5, MBTD1, ARL6IP6, RALGAPB, HIP1, IGF2BP3, LMO1, SFMBT2, FIGN, SRRM4, ADCY2, SPACA6, VAPB, DIRAS2, KCNB1, SEC23B, LSM4, TMEM196, SBF2, CNBP, ANKRD33B, EEPD1, ASS1, ST6GAL2, STAG1, SVIP, ATRN, NEFH, MLF2, PRKG1, KCNK10, CETN3, ZBTB6, EIF4G2, DIDO1, MAPRE1, PDE7A, CHST9, BCL9, SRSF6, TSHZ1, LPAR1, CTSB, GRB14, TTC29, SAMHD1, TAFA1, COL27A1, IL1RAPL1, MANSC1, RAE1, SEMA5B, PDE1A, DTD1, KIRREL3, MYO16, KLF12, KLF10, VAV3, MIMS2, SNU13, ST3GAL1, DNASE2B, TBC1D22B, DMAC1, APAF1, RGS8, PHF20, PROX2, MTCL2, GOLT1A, DRC2, ABHD14A, FABP5, KCNH5, STARD4, PTP4A3, POLK, PGAM1, FOXG1, NAPB, ELMO2, ZCCHC3, MACROD2, MIGA1, CDK14, CCDC3, IGFBP2, PTPRG, SLC24A4, PGM2L1, GLT1D1, PRAF2, GFRA1, LRRC47, ZFP28, MPC1, MRGBP, PRICKLE2, SMARCC1, ATP6V1F, ISLR2, NCALD, TMOD1, UBOX5, NCOA3, RPRD1B, PDK3, GALC, SLIT2, DCC, TMEM230, FOXO6, CNIH3, RBCK1, KCTD13, MEX3A, CDC25B, FGD6, RASGEF1B, TUBB4A, GPX3, FABP6, LDLRAD4, KCND2, EYA1, SNAP25, ARID4A, EGLN2, GNG4, COX6A1, EPB41L1, ZFHX4, PPIB, KCNK9, PCDH17, POU2F1, SLC9A1, NENF, INA, NREP, PRELID3B, MRTFB, ANXA11, RAI14, MYL3, KAZN, ZBTB44, ARHGAP24, MGLL, FSTL4, AUP1, REPS2, VEGFA, CCDC86, CLSTN2, CCDC32, SLC20A1, ADNP, RBM39, SERINC3, SNCB, NOP56, RARB, NR5A2, DACH1, ZFP82, SIAH3, NRXN3, PTHLH, BACE1, VWC2L, VGF, ASB13, TSHZ2, FRMD7, KRT8, PSMF1, CPNE1, RBBP9, RAMP1, COL24A1, TOGARAM1, CSTB, CHGB, ITPR2, UBE2M, DDX27, CBFA2T2, CBLN2, EPHA5, TMED3, FKTN, N4BP2, UVSSA, RGS7BP, PEBP1, DGKG, SCG5, DFFA, ITGAV, TRHDE, KIF3B, FOSL2, MECR, PNKD, NUAK1, FNDC5, TMEM147, MTCL1, ALDH7A1, TOP1, SHISA6, CDS2, TNRC6C, ITPA, SKIL, QDPR, MACIR, SMG7, MYLIP, RAB30, DBI, NIPAL3, RNF130, CRH, ZDHHC5, XYLT1, PATJ, NRP1, SPRYD3, TAFA2, GSK3A, ITCH, NUDT4, RAPGEF2, ASXL1, NPTX2, RIMBP2, ZPLD1, NOMO1, CSE1L, CHRM3, GALNT18, SGPP2, ZBTB14, IGSF9, TRNT1, MAVS, CSNK2A1, PAPPA, MAML2, OPN3, SLC7A8, OLFM3, FADS2, ZFP62, RUNX1T1, SHISA7, EPB41L3, FRMD4A, PLPPR1, TNNT1, PRAG1, SLIT3, SLC7A1, KLF7, DLG2, KLF9, TMEM200C, KAT6B, UCP2, ZHX3, COX8A, SLC24A3, MRPL15, BMPER, ADD3, STK4, ATP1A3, MAP3K5, ATP5MJ, PCDH7, SPOCK1, SLC25A5, VDAC1, TMC3, SYT16, SEL1L3, PEAK1, TMEM38A, DSTN, STK35, SQLE, NETO1, ASXL3, SULT4A1, ZEB2, DUSP26, CERK, COBL, TRMT9B, SETD7, IFT172, CDH9, MGST2, SLC11A2, LAMTOR5, PSMD8, KDM5B, FAM174A, SOX11, SYT17, PARD6B, KCNJ5, CACNA2D3, PANK2, ABHD3, BACH2, CHGA, DTNBP1, IDH3B, TNR, RPS6KA2, SLC2A1, BAHCC1, UNC5D, ANXA2, SYNDIG1, TPI1, VAMP1, MBP, HMGCR, TUNAR, NR3C1, UPP1, CALD1, SLC9A8, ARHGEF28, RIN2, PLXNA2, CLIC5, PHACTR3, CHD6, NID1, EPHA7, PTPN21, NOL4L, NDRG3, RASGRF1, BLVRB, MLIP, OXCT1, VAMP2, NAA20, PKP4, DYRK3, BNC2, CACNG8, GAS7, KMT2A, TIMM13, USP40, TSHZ3, FSIP2, MYH8, SRGAP1, ADCY8, PGAP4, FNBP1L, CST3, CEP85, INPP1, TENM3, MEGF11, USP49, MKX, PRMT8, IFT52, PRNP, PTPRA, CREB3L1, SHLD1, CIT, NDUFS5, AMPH, AK5, CGREF1, RHOQ, TRPM3, CCND2, ELMO1, PNPO, TRIB2, LRTM2, CDKN1C, TLE4, SORL1, LRIG2, QPCT, NRDE2, SPARC, DKK3, NEGR1, RRBP1, CHST11, ZMYND8, GRIN2A, MIEN1, RBPMS, ZSWIM1, MTUS2, PLCG1, CADPS, HSPA4L, NDUFB9, PARK7, SH3RF3, DGKH, TBC1D15, PDZD2, PPP1R1A, TDG, PLCB1, DDX39B, SORBS2, HDAC2, POSTN, CNTN2, GOT2, NUP160, ARAP2, LDOC1, FUT9, FKBP1A, CDKN1A, MGST3, KLHL14, SMIM26, FAM20A, ELMOD1, SLC12A5
